Paper: PMC13776398
Source: Rummagene, which extracts columns of genes from supplementary tables. Genes are given as human symbols even where the study used another organism, and not in the table's order.

Column: v1.xml-Table_2-Target
Genes (9): BACE1, DPP4, FDPS, GCKR, HDAC8, MARS2, PARP1, PDE2A, PIK3CG
